Paper: PMC8663777
Source: Rummagene, which extracts columns of genes from supplementary tables. Genes are given as human symbols even where the study used another organism, and not in the table's order.

Column: jciinsight-6-148438-s169.xlsx-Sheet1-Supplemental_Table_1_Positive_correlation_between_PPARGC1A_and_several_TCA_cycle_enzyme_genes
Caption: Supplemental table 1
Genes (9): PCK1, DLAT, SUCLA2, PCK2, SDHA, SUCLG1, OGDHL, SDHB, ACO2

Column: jciinsight-6-148438-s172.xlsx-Sheet1-Supplemental_Table_4A_Pre-designed_Taqman_primers_used_for_RT-qPCR
Caption: Supplemental table 4
Genes (12): HDAC1, SUCLG1, OGDH, MDH2, HDAC7, SUCLG2, SDHC, TBP, TGIF2, PPARGC1A, ACO2, FH
